Source: Rummagene, which extracts columns of genes from supplementary tables. Genes are given as human symbols even where the study used another organism, and not in the table's order.

Genes (9): EGFR, TNFRSF17, TF, CD22, TNFRSF8, CD19, CD33, ERBB2, MET
Column: fcell-13-1669592.nxml-TABLE_1-Target

Genes (11): CEACAM5, CD276, ERBB3, ROR1, EGFR, ERBB2, CDH6, ITGB6, VTCN1, TACSTD2, MET
Column: fcell-13-1669592.nxml-TABLE_4-Target

Paper: PMC12540542
